Gene lists read by software from the paper's tables and supplementary files (Rummagene). Names were converted to human gene symbols, whatever the organism studied; row order is not kept.

Genes (6): CSMD1 ITIH1 MAD1L1 SDCCAG8 TSNARE1 HLA-C
Column: srep03075.nxml--Gene
Caption: and bipolar cohorts, 40 variants surpassed genome wide significance (P-values < 5 × 10−8) (**Table 1**)  Genome wide significant variants following SCZ meta analysisSDCCAG8ITIH1MHCMAD1L1CSMD1TSNARE1

Paper: PMC3810676
